Source: Rummagene, which extracts columns of genes from supplementary tables. Genes are given as human symbols even where the study used another organism, and not in the table's order.

Genes (6): ABCG1, PHOSPHO1, PROC, SOCS3, SREBF1, TXNIP
Column: v1.xml-Table_3-Locus

Paper: PMC4724884
